Paper: PMC8424929
Source: Rummagene, which extracts columns of genes from supplementary tables. Genes are given as human symbols even where the study used another organism, and not in the table's order.

Column: 13045_2021_Article_1149.nxml--Downstream_signaling_molecular_mechanism
Caption: recruiting both mRNA and ncRNAs to sEVs [40]. For example, it was shown that hnRNPA2B**1**  Landscape of non-coding RNAs transmitted by small extracellular vesicles in pancreatic cancer, induced molecular pathways and effect on recipient cellsKLF3BTG2TP53INP1STARD13lncRNA-RP11-363N22.3E2F2DCKTLR4RFXAPPPP2R2APTENCDH17IL-26CMTM4miR-138-5pmiR-122-5pmiR-200 familymiR-96-5pmiR-338-5pmiR-122miR-338miR-23b-3p
Genes (13): BTG2, CDH17, CMTM4, DCK, E2F2, IL26, KLF3, PPP2R2A, PTEN, RFXAP, STARD13, TLR4, TP53INP1
